Paper: PMC10361513
Gene lists read by software from the paper's tables and supplementary files (Rummagene). Names were converted to human gene symbols, whatever the organism studied; row order is not kept.

Column: pone.0284172.s001.docx-0-Unnamed_0; pone.0284172.s001.docx-1-Unnamed_0; pone.0284172.s001.docx-2-Unnamed_0; pone.0284172.s001.docx-3-Unnamed_0
Caption: (DOCX)  Click here for additional data file
Genes (30): CCL3, CCL1, CCL17, TIMP1, IL2, IL10, CCL11, CXCL13, CCL5, IL1RN, IL27, CXCL11, CXCL2, TREM1, CXCL9, ICAM1, IL3, CXCL1, CXCL12, IL4, CCL2, CXCL10, IL13, IL7, CCL4, TNF, IL17A, IL6, C5, IL5

Column: pone.0284172.pdf-0-Target; pone.0284172.pdf-1-Target
Genes (29): IL17A, CCL1, TREM1, CXCL13, IL13, IL3, IL10, IL5, IL2, CCL11, ICAM1, CXCL12, CCL2, C5, CCL5, TIMP1, IL1RN, IL27, CCL17, CXCL10, CXCL9, CXCL2, CCL3, CCL4, CXCL11, CXCL1, IL6, IL4, IL7
